Paper: PMC9822106 (part 176 of 178)
Source: Rummagene, which extracts columns of genes from supplementary tables. Genes are given as human symbols even where the study used another organism, and not in the table's order.

Column: pcbi.1010761.s009.xlsx-Fib_GEMs-V5993
Genes (14): CLEC5A, SELL, MRC1, CYBB, ARHGEF15, SOSTDC1, C1QB, SLX4, UBASH3B, FAM110D, CTSW, ZNF683, COXFA4L2, CMTM2

Column: pcbi.1010761.s009.xlsx-Fib_GEMs-V5994
Genes (13): SMIM43, AMY2B, CD79A, TDP1, ZNF683, CLEC7A, ZNF41, CSF2, PTCRA, CD1D, ENO3, ZBTB39, SH2B2

Column: pcbi.1010761.s009.xlsx-Fib_GEMs-V5995
Genes (14): ARL11, SPN, AP1S3, CCR4, COL10A1, FDXACB1, KLK11, CD27, TKTL1, SLCO4A1, ZNF615, PRH1, SLAMF7, S100B

Column: pcbi.1010761.s009.xlsx-Fib_GEMs-V5996
Genes (15): ZNF793, RGS13, NLRC3, NXPH4, MLC1, HSPA1L, GPA33, PF4, CDH6, ASPM, PACSIN1, CA9, CLDND2, NCAM1, ERP27

Column: pcbi.1010761.s009.xlsx-Fib_GEMs-V5997
Genes (13): NRL, RNF39, TRUB1, ZSCAN16, KRTDAP, CD79A, CD19, ERMN, ATP1A3, FOLR2, TNFSF14, RETN, GNAO1

Column: pcbi.1010761.s009.xlsx-Fib_GEMs-V5998
Genes (13): KIR2DL3, MEI1, OSM, LIM2, TM4SF18, LILRB1, PCDH17, ZKSCAN3, TMC5, FCGR3A, CXCL6, ARHGEF15, NXPH4

Column: pcbi.1010761.s009.xlsx-Fib_GEMs-V5999
Genes (17): PF4, LRCOL1, DPP4, AMPD3, H2BC15, RNF144B, KCNQ1, SELE, ABCA4, POU3F1, KIR2DL1, CX3CR1, CAMK4, CEACAM21, TMEM156, HPGD, CKM

Column: pcbi.1010761.s009.xlsx-Fib_GEMs-V6000
Genes (14): GDPD1, SIRPG, LTF, TRAT1, LY9, CD1D, UBAP1L, CD69, PABPC1L, OTUD7A, NCF2, FCRL6, FAIM2, CEP128

Column: pcbi.1010761.s009.xlsx-Fib_GEMs-V6001
Genes (15): SPINK6, LPL, MRC1, KLRC1, LRRC69, EMB, PIK3R5, LRRC2, CLCA4, TMPRSS11E, VPREB3, NMUR1, ADGRE1, FGD3, RGS5

Column: pcbi.1010761.s009.xlsx-Fib_GEMs-V6002
Genes (13): COLGALT2, C1orf162, KLHL26, BANK1, MNDA, TTN, ZNF786, MCOLN2, SHISA2, B3GNT7, KDR, ATP2A3, PADI4

Column: pcbi.1010761.s009.xlsx-Fib_GEMs-V6003
Genes (15): ZNF500, TIRAP, CA2, ZNF280B, FGFBP2, DHRS9, WDFY4, FGR, SDR42E2, IL33R, SLC27A2, LTF, TTN, RRM2, AURKB

Column: pcbi.1010761.s009.xlsx-Fib_GEMs-V6004
Genes (15): TINAGL1, SAMSN1, IGSF6, UBASH3A, ZNF726, CARMIL2, NLRP3, FAM177B, YY2, C1orf162, FCAR, SMPD3, TNFSF4, CD300A, PTCRA

Column: pcbi.1010761.s009.xlsx-Fib_GEMs-V6005
Genes (15): TMEM144, KLRB1, INSL3, ABCA7, FCAR, GRAP2, PCDH1, SLC1A7, LRRC8B, FCGR2B, ZNF257, GPAT3, TNXB, TNNT3, LY86

Column: pcbi.1010761.s009.xlsx-Fib_GEMs-V6006
Genes (13): ALOX5, CDYL2, H4C16, ICOS, LTA, MORN3, CDK1, SLC1A7, BCL2A1, CSF3, CRABP1, KLRF1, NOP9

Column: pcbi.1010761.s009.xlsx-Fib_GEMs-V6007
Genes (15): C2CD4B, LCE3D, SMPD3, PIK3C2B, DPEP2, NEFL, SERPINB7, MATK, HEPHL1, GATA3, ZNF792, PDE6G, JCHAIN, FLT4, AGAP2

Column: pcbi.1010761.s009.xlsx-Fib_GEMs-V6008
Genes (18): L1TD1, CD163, GPR160, COXFA4L2, SEMA7A, IL21R, CD5, CD4, TGM1, DRAXIN, AIF1, SNX30, COLGALT2, MUC16, BCL2L14, FCER2, SH2D1B, ZNF296

Column: pcbi.1010761.s009.xlsx-Fib_GEMs-V6009
Genes (12): VSTM1, GNG4, MYCL, COL19A1, KRT13, PLCXD1, CD200R1, CD300E, JAKMIP2, NOSTRIN, ZMAT1, CNR2

Column: pcbi.1010761.s009.xlsx-Fib_GEMs-V6011
Genes (14): TESC, OMD, TMIGD2, GPAT3, RNASE7, AZGP1, LAX1, CD27, CCR4, SLA2, FLT4, SLC1A7, PMCH, KLK11

Column: pcbi.1010761.s009.xlsx-Fib_GEMs-V6012
Genes (14): SBK1, RETN, PACSIN1, IGF1, SPI1, KIF5C, P2RX7, DLEU7, CD300C, GNG8, MEFV, IL2RA, SH3BGRL2, C3orf62

Column: pcbi.1010761.s009.xlsx-Fib_GEMs-V6013
Genes (14): TNNT3, GJA4, LAT2, IFNG, CLEC12A, COMP, NPIPB15, NIBAN3, YPEL1, FCGR2B, REM2, LCE3D, IQCN, CD28

Column: pcbi.1010761.s009.xlsx-Fib_GEMs-V6014
Genes (14): ZBP1, KLRB1, TNNT1, LMTK1, ADGRF5, PCOLCE2, KRT80, FCAR, GOLGA7B, FGF4, DRC2, LILRB1, JSRP1, AOC1

Column: pcbi.1010761.s009.xlsx-Fib_GEMs-V6015
Genes (14): SCEL, PIK3CG, TTC16, SLC6A14, PCOLCE2, SMIM22, CCL18, FCER2, FUT4, HS3ST1, LY75, GZMM, SAMD3, GSTA1

Column: pcbi.1010761.s009.xlsx-Fib_GEMs-V6016
Genes (12): ZNF280B, VPREB3, POU2AF1, PRSS22, WBP2NL, PDE2A, HSPA1L, BPIFB1, SERPINB2, ZBTB49, SPI1, DOK3

Column: pcbi.1010761.s009.xlsx-Fib_GEMs-V6017
Genes (13): ZKSCAN3, PILRA, EHF, FAM110A, CCR2, FCRL1, CXCL17, MRPL38, POLH, FAM162B, LRRC25, PRKCB, MS4A1

Column: pcbi.1010761.s009.xlsx-Fib_GEMs-V6018
Genes (15): CD300E, CD3G, UTS2, MS4A6A, CLDN3, TCAP, CTSG, EPCIP, ASPHD2, BOLA2B, PARP15, L1TD1, SH2D3C, CLEC7A, UPK1B

Column: pcbi.1010761.s009.xlsx-Fib_GEMs-V6019
Genes (14): SPRR2D, XCL2, KLRG1, DLEU7, PLEKHB1, FAM13C, SLA2, FMO5, EPB42, TINAGL1, FAM117A, C3, FCAR, OTOA

Column: pcbi.1010761.s009.xlsx-Fib_GEMs-V6020
Genes (16): RGL4, GIMAP5, TRIM58, CD8A, NBEAL2, FGF4, CCL28, AMZ1, TNNC1, PTPRO, TNFRSF13C, DNASE1L3, HDAC9, KRT78, SMPD3, APOBEC3A

Column: pcbi.1010761.s009.xlsx-Fib_GEMs-V6021
Genes (18): ZNF587B, ITGA10, CST7, SERPINB13, CCL18, SST, IL18RAP, CA9, SPRR2B, TKTL1, PARP15, COL14A1, CYSLTR1, RASSF2, NLRP2, AKAP5, IGSF22, VPREB3

Column: pcbi.1010761.s009.xlsx-Fib_GEMs-V6022
Genes (14): GPR35, TMPRSS11E, SCGB3A1, PPBP, STAC3, MARCO, FCER2, CD8B, NCOR2, GOLGA7B, IPCEF1, ZBTB39, KRT4, STEAP4

Column: pcbi.1010761.s009.xlsx-Fib_GEMs-V6023
Genes (14): KLRK1, CX3CR1, PIP5K1B, MCTP1, SAMD3, PARD6A, GDF10, KLRC4, MAGEE1, EFNA5, SIGLEC14, DHRS9, GDPGP1, RHCG

Column: pcbi.1010761.s009.xlsx-Fib_GEMs-V6024
Genes (13): GPR55, TINAGL1, KIR2DL3, GATA2, ZNF80, KBTBD11, EPHA1, CXCR2, PIGR, S1PR5, GPR132, SMPD3, TM6SF1

Column: pcbi.1010761.s009.xlsx-Fib_GEMs-V6025
Genes (10): MYEF2, ANKRD55, KRT13, KIR2DL4, PPBP, IL36G, HASPIN, ENHO, CEMIP, CTSW

Column: pcbi.1010761.s009.xlsx-Fib_GEMs-V6026
Genes (14): BFSP2, AGR3, FCER2, GSPT2, PPBP, IL13RA2, ALOX5, NTRK1, PAQR6, MLC1, ZNF225, CCDC141, SIRPB1, RGS5

Column: pcbi.1010761.s009.xlsx-Fib_GEMs-V6027
Genes (14): KLK11, PCDH12, PADI4, S1PR5, CD86, ZNF169, RUBCNL, KLRC2, AMZ1, KRT1, CD74, MS4A1, ZNF829, CLEC12A

Column: pcbi.1010761.s009.xlsx-Fib_GEMs-V6028
Genes (11): FGR, FAM184A, CA9, MZB1, TNNI2, KIR2DL3, GGT1, CLEC10A, FRAT1, CLEC7A, KIR3DL1

Column: pcbi.1010761.s009.xlsx-Fib_GEMs-V6029
Genes (12): TRAT1, LILRA2, NLRP12, CD226, PDCD1, NFE2, GPR18, COX4I2, LPAR5, LY9, ITGAM, BCAM

Column: pcbi.1010761.s009.xlsx-Fib_GEMs-V6030
Genes (19): IL13RA2, ABCB1, KIR2DL1, TLR6, DUOX2, AGMAT, LCE3D, TNFRSF17, DTHD1, COMP, RNASE2, MPEG1, CD5, CPA3, SCEL, PTPRO, CD96, CIITA, CYBB

Column: pcbi.1010761.s009.xlsx-Fib_GEMs-V6031
Genes (16): CD300LF, FGD2, GRAP2, FOLR3, NUP210, ITK, P2RY10, RASGRP1, EPCIP, PCDH12, CD40LG, IL36G, GZMH, ACRBP, MNDA, CD33

Column: pcbi.1010761.s009.xlsx-Fib_GEMs-V6032
Genes (13): TNNC2, GABRP, DPF3, CCL11, ABCA4, APLNR, CYSRT1, CIMIP2B, FAM169A, MYO15B, ARMH3, CCR7, IL23A

Column: pcbi.1010761.s009.xlsx-Fib_GEMs-V6033
Genes (14): LIM2, CYSRT1, CMTM2, PDE1B, CD209, CCL22, CD3G, GZMH, CHN2, WIPF3, HCAR2, TMEM182, SERPINB4, ZBTB16

Column: pcbi.1010761.s009.xlsx-Fib_GEMs-V6034
Genes (17): MFAP5, PAX5, S1PR5, KRT23, NOXA1, CD4, LRRC25, NCR1, PIK3CG, LY86, SULT1C4, CDK1, OPRL1, ACTA1, EOMES, NAP1L2, JAKMIP1

Column: pcbi.1010761.s009.xlsx-Fib_GEMs-V6035
Genes (15): CLDN3, FGFBP1, ZBED2, PRICKLE4, MUC16, ALOX5, VSIG4, POU2AF1, PDE1B, GPC3, SDR16C5, RETN, PAX5, PLAAT2, SH2D1B

Column: pcbi.1010761.s009.xlsx-Fib_GEMs-V6036
Genes (17): ADAP1, NCR1, CHN2, TMPRSS11A, ABCB1, CD177, MMP12, TIMD4, LRFN1, CBFA2T3, TF, FAM177B, MS4A4A, KCNQ1, CHST13, AGMAT, LCE3D

Column: pcbi.1010761.s009.xlsx-Fib_GEMs-V6037
Genes (12): LIM2, KRT75, JAKMIP1, MB, ADAP2, MYCL, MPEG1, TTC22, KCTD13, MMRN2, RGS9, SIGLEC1

Column: pcbi.1010761.s009.xlsx-Fib_GEMs-V6038
Genes (14): SERPINB2, STXBP6, SMIM5, CXADR, IL17A, GZMH, PGLYRP2, CR1, KLHDC1, MB, CCR5, AOAH, LGALS2, VAV1

Column: pcbi.1010761.s009.xlsx-Fib_GEMs-V6039
Genes (11): PACSIN1, ZNF80, IGSF6, ADM5, LRFN1, TMPRSS11A, DTHD1, ZNF257, KIAA0586, PLA2G2A, AKAP5

Column: pcbi.1010761.s009.xlsx-Fib_GEMs-V6040
Genes (16): PYHIN1, RGS13, KIR2DL3, IPCEF1, CLDN3, DENND1C, MS4A1, SLC14A1, XCL1, FCRL6, CD300LB, ABCA7, CCL18, TPD52, NUP210, IL9R

Column: pcbi.1010761.s009.xlsx-Fib_GEMs-V6041
Genes (17): IGFLR1, TNNC1, KIR2DL4, GPR171, C1QA, EFNA5, DRC2, OSM, CCDC141, RND1, NKG7, LCE3D, AZGP1, IL36G, TRAT1, CEACAM21, NEFL

Column: pcbi.1010761.s009.xlsx-Fib_GEMs-V6042
Genes (13): PRAM1, GFI1, MRPL38, RETN, KCNK5, CCNB2, PCSK1N, P2RY13, RINL, GIMAP7, AGMAT, ZNF284, CR1

Column: pcbi.1010761.s009.xlsx-Fib_GEMs-V6043
Genes (13): TKTL1, SLC16A13, ITGAM, MAL, HCAR2, KLK11, CMTM2, SLCO2B1, KIR2DL4, CD160, ICOS, LASP1NB, CSF1R

Column: pcbi.1010761.s009.xlsx-Fib_GEMs-V6044
Genes (17): SPI1, NCF2, SLC4A8, LAIR1, MCF2L2, DPF3, RASGRP4, IRF5, PADI2, CST6, PRSS57, TRIM46, CCR2, TNNI2, CPEB3, ADGRF5, ABCA4

Column: pcbi.1010761.s009.xlsx-Fib_GEMs-V6045
Genes (15): SCT, ASB2, TOGARAM2, CD247, SPMIP4, F8A3, CLCA4, SH2D1B, ZNF831, COLGALT2, IL9R, PADI2, KIR3DL2, MYEF2, TNNI2

Column: pcbi.1010761.s009.xlsx-Fib_GEMs-V6046
Genes (14): TMPRSS11D, GPR171, RASGRP4, ZNF80, SH2D1A, TESPA1, TM7SF2, CYSLTR1, BCL2A1, STATH, DTHD1, P2RX1, PHF7, P2RY8

Column: pcbi.1010761.s009.xlsx-Fib_GEMs-V6047
Genes (15): CXCR6, IL2RA, GATA2, P2RX1, CD22, LTF, SH2D1A, FCGR3A, MKI67, RAB37, ZNF683, GPR171, RGL4, UPK1B, KRT4

Column: pcbi.1010761.s009.xlsx-Fib_GEMs-V6048
Genes (14): CEACAM5, IL17RB, MKI67, BCL2L14, PDE6B, BCL2A1, FLVCR2, BPIFB1, TMEM154, CXCR2, GNG4, CXCR3, THEMIS, ZBP1

Column: pcbi.1010761.s009.xlsx-Fib_GEMs-V6049
Genes (16): KLK10, RLN1, IL2RA, KLRB1, RAP1GAP2, CNR2, ABCD2, HSPA1L, MYH11, IFNG, LTF, SLCO2B1, PLAC8, VIPR2, SLC16A13, KIR2DL4

Column: pcbi.1010761.s009.xlsx-Fib_GEMs-V6050
Genes (16): GRAP2, MMRN2, SOX17, MNDA, CD3G, ARRDC5, TNFRSF25, TMPRSS11E, TMPRSS11D, KLRC1, LRRC15, ZNF577, NSG1, CD96, MARCO, GOLGA7B

Column: pcbi.1010761.s009.xlsx-Fib_GEMs-V6051
Genes (16): PDGFB, PRSS57, CCL18, C3AR1, EPCIP, MUC4, WBP2NL, KLRK1, TMC5, SULT1C4, NCCRP1, TTC16, CBFA2T3, BANK1, LY86, CCN5

Column: pcbi.1010761.s009.xlsx-Fib_GEMs-V6052
Genes (11): AURKB, RUBCNL, ZNF540, FRZB, MAGEE1, TOP2A, ADH7, KLRC2, RNF43, CST6, CDHR3

Column: pcbi.1010761.s009.xlsx-Fib_GEMs-V6053
Genes (13): CSF1R, C5AR1, BTBD9, TNFRSF13C, KLRB1, LRRC25, PARD6B, IL17RB, PCOLCE2, PIK3CG, CLEC4D, EMB, GIMAP7

Column: pcbi.1010761.s009.xlsx-Fib_GEMs-V6054
Genes (14): CXCR5, CYP24A1, S1PR5, SLC24A4, IL2, IRAG1, KRT5, GIMAP7, GPR160, YY2, NCCRP1, ADTRP, MORN3, SLCO2B1

Column: pcbi.1010761.s009.xlsx-Fib_GEMs-V6055
Genes (16): SAMD3, LIPT2, CD6, ADAP2, FGR, TMOD1, WBP2NL, CCDC141, FCGBP, CD1D, DPF3, KIAA0825, ANKRD55, RAP1GAP2, KLK11, TXK

Column: pcbi.1010761.s009.xlsx-Fib_GEMs-V6056
Genes (10): ITGA9, NFE2, SAA2, LY86, MCTP2, AURKB, CD177, ITGAM, GIMAP7, MPZ

Column: pcbi.1010761.s009.xlsx-Fib_GEMs-V6057
Genes (13): GATA2, DHRS9, TKTL1, KRT78, FRMD3, TCEANC2, N4BP3, LRFN1, CD177, IL17RB, RPS29, MPP7, IGF1

Column: pcbi.1010761.s009.xlsx-Fib_GEMs-V6058
Genes (14): APOBEC3H, PLD4, ESAM, GJA4, TMPRSS11E, ADH7, CCL18, SH2D3A, ALDH1A3, HSH2D, SGSM1, PRSS22, TAFA2, GJB6

Column: pcbi.1010761.s009.xlsx-Fib_GEMs-V6059
Genes (17): CLDN3, MUCL1, TOX, AMTN, ZNF665, ZAP70, GPR34, SEMA4F, MYCL, FAM3D, ALOX5, AURKB, IPCEF1, P2RX1, TNXB, ACTA1, MPZL2

Column: pcbi.1010761.s009.xlsx-Fib_GEMs-V6060
Genes (18): NCCRP1, BICDL1, MARCO, EMCN, CSF2RA, MUCL1, KRT6C, KIR3DL1, AFF3, CD1A, TMEM156, HCAR2, LYL1, FCAR, ZNF525, GPR84, BCL2L14, NKG7

Column: pcbi.1010761.s009.xlsx-Fib_GEMs-V6061
Genes (12): C1QA, TMPRSS2, MSMP, FPR3, SLC24A4, IL2RA, ZNF296, XCL1, MZB1, IL13RA2, AMT, ARMH1

Column: pcbi.1010761.s009.xlsx-Fib_GEMs-V6062
Genes (14): FCRL1, CD3G, TNNT3, CLEC4C, ACRBP, TPD52, DOCK2, SPNS2, ZNF816, TYMS, RGS5, FASLG, TIMD4, TBX21

Column: pcbi.1010761.s009.xlsx-Fib_GEMs-V6063
Genes (13): GNG8, PLCH2, IL1A, PPP1R14A, FOXP3, OVOL1, ADGRG3, PRSS22, SCGB1A1, GPR35, TTC12, FCRL1, VSTM1

Column: pcbi.1010761.s009.xlsx-Fib_GEMs-V6064
Genes (13): PARD6A, FCGR1A, VIPR2, SCN3B, GARIN2, SLC4A8, GIMAP8, LGALS9B, LRRC25, HASPIN, CPNE7, PRSS22, THEMIS

Column: pcbi.1010761.s009.xlsx-Fib_GEMs-V6065
Genes (16): TREM2, ADM5, CARMIL2, MPEG1, SMIM43, TKTL1, ALDH3A1, EREG, LMOD3, AMPD3, FCER2, BIRC5, CARNS1, ITGAX, KMO, KIR2DL3

Column: pcbi.1010761.s009.xlsx-Fib_GEMs-V6066
Genes (13): MMEL1, CXADR, ADTRP, S1PR5, SPMIP8, ICOSLG, ABCA4, CLDN10, MYBL2, CLIC5, SAMSN1, SMIM5, LILRB3

Column: pcbi.1010761.s009.xlsx-Fib_GEMs-V6067
Genes (15): PRAM1, DTHD1, KLK11, ZNF570, MMP25, MRC1, CR1, UBASH3A, TMEM154, VSIG4, GFI1, GPR132, TNNT3, ZNF2, ADAP2

Column: pcbi.1010761.s009.xlsx-Fib_GEMs-V6068
Genes (13): SH2D1B, TREM2, FCRL1, CPEB3, HCAR3, KLK5, UBE2C, ICOS, S1PR5, UTF1, ESM1, LIPE, COLGALT2

Column: pcbi.1010761.s009.xlsx-Fib_GEMs-V6069
Genes (15): KIR2DL4, ICOSLG, IL18RAP, ZBED2, SIGLEC1, JHY, RADX, CCDC191, KRT78, TKTL1, PIK3CD, FPR2, SHD, B3GAT1, FLVCR2

Column: pcbi.1010761.s009.xlsx-Fib_GEMs-V6070
Genes (12): TBX21, FCHO1, C2CD4B, CD209, CD163, RHEX, EXOC8, EFNA5, SAMD3, MRPL38, CD3G, IRF5

Column: pcbi.1010761.s009.xlsx-Fib_GEMs-V6071
Genes (15): CD96, KLRC4, MSMP, CAVIN2, RASGRP1, PRAM1, B3GAT1, MS4A4A, OLIG1, USP51, SIGLEC14, FPR3, EMCN, FGFBP2, PI16

Column: pcbi.1010761.s009.xlsx-Fib_GEMs-V6072
Genes (13): KIFC2, ZC2HC1C, SLAMF9, ZNF80, NCR1, OLIG1, ALDH1A3, EPCIP, NOXA1, COX4I2, FASLG, UPK1B, BLNK

Column: pcbi.1010761.s009.xlsx-Fib_GEMs-V6073
Genes (13): RLN2, SLC16A10, TAL1, LILRA1, PGBD4, ABCB1, TTN, APOBEC3H, BLNK, ZNF80, VPREB3, KLRK1, TMEM182

Column: pcbi.1010761.s009.xlsx-Fib_GEMs-V6074
Genes (14): ZNF410, TTN, SMIM22, TMC5, IL36RN, EOMES, TOGARAM2, BLNK, C12orf42, FCER2, ADGRF5, SERPINB13, ACSL6, CX3CR1

Column: pcbi.1010761.s009.xlsx-Fib_GEMs-V6075
Genes (15): GPD1L, TTC22, SIGLEC10, ZNF831, IL23A, S1PR5, SNAI3, BRICD5, ADAP2, SLC6A14, RETN, INSL3, RNASE6, SH2D1B, PRSS57

Column: pcbi.1010761.s009.xlsx-Fib_GEMs-V6076
Genes (14): POU3F1, ACSM3, GPR34, KREMEN2, DNAAF1, THEMIS, CTLA4, CD209, TENT5C, ERMN, LRRC17, PGLYRP2, SCN3B, ARMC2

Column: pcbi.1010761.s009.xlsx-Fib_GEMs-V6077
Genes (13): TNFRSF13C, FASLG, SIGLEC1, BLK, MYCT1, JAKMIP2, CPNE5, DHRS9, NUP210, PRAM1, RNASE6, CD300E, GATD3

Column: pcbi.1010761.s009.xlsx-Fib_GEMs-V6078
Genes (15): SIRPB1, UBE2C, GIMAP8, THEMIS, CD160, CD1E, ERMP1, GPR84, KLK11, MBNL3, SIGLEC1, ARL17B, GIMAP5, ZC3H12D, FCGR2B

Column: pcbi.1010761.s009.xlsx-Fib_GEMs-V6079
Genes (16): EOMES, MLC1, FCGBP, ACOT4, ABCB1, ESM1, SOSTDC1, PTGIS, P2RY10, IGLL5, TLR6, TTC16, TMOD2, SAMD3, ALOX5, IL2

Column: pcbi.1010761.s009.xlsx-Fib_GEMs-V6080
Genes (14): MFAP5, DEFB1, BTK, CXADR, CPNE7, STEAP4, CNTNAP3B, CLEC4E, UBASH3A, AURKB, PTPRO, ABCA7, CLNK, PITPNM2

Column: pcbi.1010761.s009.xlsx-Fib_GEMs-V6081
Genes (11): JAML, STEAP4, HASPIN, GNAO1, KLRC2, FCER1A, ZNF564, TASL, TAL1, TLR6, PIK3AP1

Column: pcbi.1010761.s009.xlsx-Fib_GEMs-V6082
Genes (12): SLC27A2, ZC3H12D, VPREB3, DOP1A, SMPD3, KIR3DL1, NCR3, DEFB4A, LTF, AGR3, MB, TAL1

Column: pcbi.1010761.s009.xlsx-Fib_GEMs-V6083
Genes (14): GNG4, AMZ1, USF1, SLC1A7, PCDH12, TMC5, FAM3D, CAPN3, SLFN12L, ZNF671, CLEC7A, TNFSF14, DEFB4A, FOXP3

Column: pcbi.1010761.s009.xlsx-Fib_GEMs-V6084
Genes (13): PPIAL4G, GPR15LG, ZNF80, TTN, ANKRD22, TNFSF14, SYNPO2, CTLA4, ITGB6, OLR1, HBA1, CLEC4E, MSMP

Column: pcbi.1010761.s009.xlsx-Fib_GEMs-V6085
Genes (16): MPZ, HOXD9, S100Z, FOLR3, KLK10, SAMSN1, SYP, CXCR5, THEMIS, SH2D1A, TMOD1, ZNF319, ESAM, FCRL3, ASB2, KRT23

Column: pcbi.1010761.s009.xlsx-Fib_GEMs-V6086
Genes (15): RNASE7, MS4A2, MAL, SCML4, KIR2DL3, SLAMF1, TNFSF14, CD8B, GPR34, FCRL3, PLAAT2, CCR7, PLAC8, COX4I2, TBX21

Column: pcbi.1010761.s009.xlsx-Fib_GEMs-V6087
Genes (11): PPP1R14A, PACSIN1, APOBR, RGS9, MYH11, GFOD1, SERPINB2, CD300C, CCR10, ACSL6, ICOS

Column: pcbi.1010761.s009.xlsx-Fib_GEMs-V6088
Genes (12): TESC, BICDL1, PLAAT2, PADI2, GABRP, LILRB2, FCGR3A, NIBAN3, CCR2, SP140, SH2D1B, CLEC12A

Column: pcbi.1010761.s009.xlsx-Fib_GEMs-V6089
Genes (15): PLA2G2A, HEPHL1, KRT23, TAFA2, MACC1, TLR8, ADGRE1, HAMP, TBCCD1, CPA3, RADX, CCNA2, LILRB2, TTC16, NOXA1

Column: pcbi.1010761.s009.xlsx-Fib_GEMs-V6090
Genes (17): CPNE5, CLEC4D, KBTBD11, TNFSF14, CENPM, SIDT1, TTC16, ADM5, UTF1, OSM, TMEM40, CD52, ENPP5, IL1A, ZNF484, MYB, CHIT1

Column: pcbi.1010761.s009.xlsx-Fib_GEMs-V6091
Genes (13): CXCR5, EPCIP, HEPHL1, SERPINB4, ABCB1, PRSS57, ARHGEF37, TXK, PATL2, SNX20, MATK, SELL, KRT1

Column: pcbi.1010761.s009.xlsx-Fib_GEMs-V6092
Genes (15): VSIG4, APOA1, SOX18, SPNS3, CD86, SETD6, GNAO1, C1QA, ELAPOR1, PPIAL4G, KMO, LYPD2, RNASE2, PIK3CG, IGFLR1

Column: pcbi.1010761.s009.xlsx-Fib_GEMs-V6093
Genes (13): ZNF75D, FXYD7, INSL3, SGSM1, SCN3B, CD200R1, CD52, OLIG1, BTBD9, HFE, CYBB, TNXB, SEMA7A

Column: pcbi.1010761.s009.xlsx-Fib_GEMs-V6094
Genes (12): CTSW, GSTA1, S1PR5, GPR34, MEFV, MMRN2, CD163, H4C16, ADGRG3, EMCN, HAMP, LILRA5

Column: pcbi.1010761.s009.xlsx-Fib_GEMs-V6097
Genes (14): EOMES, TXK, GSDMB, ARMH1, ITGAX, LIM2, MAGEE1, FGF4, CD72, TLR1, CCR2, P2RY8, SPRR2B, MSLN

Column: pcbi.1010761.s009.xlsx-Fib_GEMs-V6098
Genes (14): PRKCQ, ITGA9, SAMD3, LILRB1, CCR4, MRPL53, LILRA1, GPR35, IRAG2, CRCT1, RAB37, C16orf54, PTCRA, ABCA4

Column: pcbi.1010761.s009.xlsx-Fib_GEMs-V6099
Genes (12): NCF1, JAML, CD163, ACP3, CD52, NPPC, PCDH1, P2RY8, SSTR3, SIGLEC1, TMPRSS11E, ADM5

Column: pcbi.1010761.s009.xlsx-Fib_GEMs-V6100
Genes (14): ANKRD55, TLR8, FUT7, LAX1, NCDN, MT1H, LRG1, KLK11, MSR1, MMP13, KRT78, SLAMF6, VSIG1, ACRBP

Column: pcbi.1010761.s009.xlsx-Fib_GEMs-V6101
Genes (15): ACRBP, TNXB, GGT1, NOXA1, WIPF3, ZNF484, TRIM58, C16orf54, HASPIN, MS4A1, DLEU7, CCN5, TIMD4, CEACAM5, GZMM

Column: pcbi.1010761.s009.xlsx-Fib_GEMs-V6102
Genes (11): SLC9B1, CDH6, TTN, SRGAP3, P2RX5, POU2AF1, KCNK12, CD2, CCR4, ATP6V1E2, GLT1D1

Column: pcbi.1010761.s009.xlsx-Fib_GEMs-V6103
Genes (14): C20orf204, CD22, CD300LF, PITPNM2, LRRC25, CD226, OSM, PPIAL4G, P2RY13, SLC35E2B, TTC16, CD28, APOBEC3A, NLRC3

Column: pcbi.1010761.s009.xlsx-Fib_GEMs-V6104
Genes (14): ADGRF5, GPR171, SPI1, CLIC5, ZNF296, CCL28, SCEL, THEMIS, MUC4, EPHA1, ZNF564, DRC2, TLR8, DTHD1

Column: pcbi.1010761.s009.xlsx-Fib_GEMs-V6105
Genes (13): FUT7, CLEC4E, KLRK1, CLDN14, KRT78, TMPRSS11D, DRAXIN, SLAIN1, ASGR2, IL1R2, PIGR, CST6, RGS13

Column: pcbi.1010761.s009.xlsx-Fib_GEMs-V6106
Genes (17): MSR1, PLEKHB1, DUOXA2, ADGRG3, IL36G, TREM2, TKTL1, SLAMF1, HUS1B, MYH11, PCDH12, HAVCR2, FAM110D, CD4, CDHR3, RGL4, LPAR5

Column: pcbi.1010761.s009.xlsx-Fib_GEMs-V6107
Genes (14): CEACAM4, ADAMDEC1, BICDL1, LRRC37A2, GPA33, PTGIS, AMTN, MSMB, IL17A, MPEG1, KIR2DL4, KLRK1, CYSRT1, ALOX5

Column: pcbi.1010761.s009.xlsx-Fib_GEMs-V6108
Genes (11): SCML4, CD6, SIT1, KLK8, ZG16B, CCL13, SAMSN1, TMPRSS11B, FAM177B, TMPRSS11E, MCEMP1

Column: pcbi.1010761.s009.xlsx-Fib_GEMs-V6109
Genes (15): CCDC180, FOXP3, HASPIN, IL36G, ABCB4, CLEC5A, CD209, UBASH3A, ELAPOR1, GPD1L, TFEC, PRAM1, ZNF793, JAKMIP1, SMIM22

Column: pcbi.1010761.s009.xlsx-Fib_GEMs-V6110
Genes (17): TIMD4, MCAM, SMIM22, CXCR3, PRSS57, CCL22, CCR7, ANKRD22, ADGRF5, LAMP5, CPA5, ZNF571, CCL23, FAM177B, PIGR, KCNQ1, FLT4

Column: pcbi.1010761.s009.xlsx-Fib_GEMs-V6111
Genes (13): IL9R, DMGDH, IGSF6, DRC2, FASLG, HPSE, HAMP, KICS2, C5AR1, MPZ, H1-3, CCR4, IL2

Column: pcbi.1010761.s009.xlsx-Fib_GEMs-V6112
Genes (12): BPIFB1, MS4A1, SMIM43, CD177, IL26, TMPRSS6, TNFSF14, LRRC26, SIT1, UBASH3B, GRAP2, LILRA1

Column: pcbi.1010761.s009.xlsx-Fib_GEMs-V6113
Genes (17): LYPD2, GZMH, BICDL1, KIR2DL4, TPRG1, CD27, LCE3D, GIMAP6, OTUD3, C1QB, TENT5C, MUC16, TTN, TMPRSS11B, VNN1, CXCR3, NUP210

Column: pcbi.1010761.s009.xlsx-Fib_GEMs-V6114
Genes (16): RNF43, IL9R, JAML, PPP1R14A, LLGL2, SPTSSB, VNN1, CD33, PIK3R5, SH2D1A, CPA3, FXYD2, NLRC3, ZXDA, HASPIN, IL36G

Column: pcbi.1010761.s009.xlsx-Fib_GEMs-V6115
Genes (14): INSL3, SPMIP8, OPRM1, PDE6G, MYL2, USP51, FCRL3, ADGRG3, NXPH4, NFAM1, GJA4, AOAH, KLK10, MBOAT1

Column: pcbi.1010761.s009.xlsx-Fib_GEMs-V6116
Genes (14): LILRA5, GTSF1, ZNF683, CCR6, VNN1, KRT1, MEFV, KLK6, KMO, PRG4, CCL23, ALDH3A1, IL22, SERPINB4

Column: pcbi.1010761.s009.xlsx-Fib_GEMs-V6117
Genes (16): FCAR, OPRM1, SNAI3, IL2, RASGRP4, ANO9, PNMA5, NFE2, LILRB4, ARL11, ACRBP, IL17RB, ZNF615, TLR6, NTS, TNNC2

Column: pcbi.1010761.s009.xlsx-Fib_GEMs-V6119
Genes (13): DPF3, KLRC4, PRKCQ, FRS3, CHIT1, MLC1, PAX5, BLK, LPAR5, BLNK, KIF21B, REM2, B3GAT1

Column: pcbi.1010761.s009.xlsx-Fib_GEMs-V6120
Genes (14): STX1A, CLEC4D, SLAMF7, RRM2, GNAO1, GABRP, F8A3, FAM3D, MYEF2, ALDH1A3, FAM25A, C1QC, IL21R, CD163

Column: pcbi.1010761.s009.xlsx-Fib_GEMs-V6121
Genes (14): SEMA7A, FOXP3, MS4A4A, GABRP, SHISAL2A, CPNE7, PI16, PIK3R5, CXCR6, SEZ6, TFPI2, CD33, SNAI3, CCRL2

Column: pcbi.1010761.s009.xlsx-Fib_GEMs-V6122
Genes (11): GJA4, MYO15B, FGD3, DRC2, OVOL1, PITPNM2, CD8B, NLRP3, P2RY10, ZNF274, SCT

Column: pcbi.1010761.s009.xlsx-Fib_GEMs-V6123
Genes (15): CTSW, IKZF2, FCGR2B, CD4, SLAMF1, CDC14A, ZBTB18, C12orf42, TXK, TMPRSS11B, ABCD2, COX4I2, IL36G, SLC14A1, PRKCB

Column: pcbi.1010761.s009.xlsx-Fib_GEMs-V6124
Genes (14): TNNC2, RNF125, NAP1L2, CD79A, CDH6, MS4A2, TFEC, TAL1, PLA2G6, CXorf65, TKTL1, PAEP, MUC4, NELL2

Column: pcbi.1010761.s009.xlsx-Fib_GEMs-V6125
Genes (11): SPRR3, NR5A2, CCR2, ZNF296, PROK2, SAMD3, GJA4, LGALS2, ADGRG3, CLEC12A, LILRB1

Column: pcbi.1010761.s009.xlsx-Fib_GEMs-V6126
Genes (12): SNX20, SLAMF1, MACC1, CLDN10, SPMIP8, AMTN, SIGLEC10, CARNS1, PRSS57, ACSL6, EPB42, NBPF20

Column: pcbi.1010761.s009.xlsx-Fib_GEMs-V6127
Genes (13): CCDC141, P2RY14, TESC, HSPA1L, SMIM43, ZSCAN16, NCDN, MPEG1, PADI2, NLRP12, TMSB15B, SH2D1A, PRG4

Column: pcbi.1010761.s009.xlsx-Fib_GEMs-V6128
Genes (11): ZNF831, RGS13, KLRC1, SMIM1, DRC2, ERP27, CLEC4C, CTLA4, NME8, NCCRP1, COX4I2

Column: pcbi.1010761.s009.xlsx-Fib_GEMs-V6129
Genes (13): TNFSF14, KRTDAP, IFNG, TTN, SYT5, ABCB1, NFAM1, MZB1, ITK, HDC, P2RX1, MAL2, STAG3

Column: pcbi.1010761.s009.xlsx-Fib_GEMs-V6130
Genes (15): ZNF155, B3GAT1, ARHGAP19, NUDT17, OPRL1, MSLN, FCER1A, GIMAP5, BANK1, DPEP2, PPP2R2B, TRAT1, KMO, NME8, SPOCK2

Column: pcbi.1010761.s009.xlsx-Fib_GEMs-V6131
Genes (11): CCR6, LILRA6, EAF2, HCAR3, CRCT1, IL36G, ARRDC5, RASGRP4, GIMAP7, RAB11FIP4, FCGBP

Column: pcbi.1010761.s009.xlsx-Fib_GEMs-V6132
Genes (13): NCR1, CLNK, MSLN, SNAI3, STEAP4, MS4A4A, F8A3, LYPD2, FLT4, CLDN10, SOWAHD, PRKCQ, SAMD3

Column: pcbi.1010761.s009.xlsx-Fib_GEMs-V6133
Genes (12): GZMH, CLEC12A, CNR2, KLRB1, FCRL1, CD1E, SIGLEC5, CDH6, TAFA2, KIR3DL2, BANK1, SIRPG

Column: pcbi.1010761.s009.xlsx-Fib_GEMs-V6134
Genes (11): MPZL3, LAT2, CARNS1, PDCD1, CDH6, RRM2, CYP24A1, MMRN2, LRRC37A2, VSIG4, CLEC4C

Column: pcbi.1010761.s009.xlsx-Fib_GEMs-V6135
Genes (15): LIPT2, CCR7, CD200R1, HAL, ZNF683, MS4A1, CD28, IL9R, KRT1, CD79A, UBASH3A, PCDH1, SLCO4A1, CD163, JAKMIP2

Column: pcbi.1010761.s009.xlsx-Fib_GEMs-V6136
Genes (14): SYNPO2, TNFRSF8, IL36RN, PLA2G6, SMIM43, MS4A4A, MSMP, NCR3, CARNS1, FAM3D, EHF, NCR1, SAMD3, SLC25A35

Column: pcbi.1010761.s009.xlsx-Fib_GEMs-V6137
Genes (16): CR2, NFAM1, GGT1, RNASE7, CD8A, CXCR5, ZNF155, IPCEF1, IGSF22, ALOX5, NPW, ASGR2, SLC24A4, SERPINB13, BFSP2, CTSW

Column: pcbi.1010761.s009.xlsx-Fib_GEMs-V6138
Genes (11): INSL3, ZSCAN12, MSLN, SLC24A4, ZBTB32, CD247, OVOL1, FXYD7, CD79A, NOD2, STEAP4

Column: pcbi.1010761.s009.xlsx-Fib_GEMs-V6139
Genes (15): PPP2R2B, SSTR3, IL26, CD1C, TRAT1, CD2, ABCB1, CLDN14, SLC16A13, CD6, NLRC3, GALNT6, RAB37, CD200R1, ZBP1

Column: pcbi.1010761.s009.xlsx-Fib_GEMs-V6140
Genes (16): KLRK1, B3GAT1, ACSL6, ZBP1, VIPR2, TXK, GLT1D1, ETV2, SPTSSB, GRAP2, GABRP, CD22, ZNF304, CYB5R5, TESC, P2RY14

Column: pcbi.1010761.s009.xlsx-Fib_GEMs-V6141
Genes (12): CD1D, PLAC8, KCNQ1, GNAO1, FCER1A, FGR, TMPRSS11D, DPF3, AMT, CD2, MCEMP1, CIMIP2B

Column: pcbi.1010761.s009.xlsx-Fib_GEMs-V6142
Genes (15): GPR171, THEMIS, LYPD2, DENND1C, TESC, KIR3DL1, VSIG4, KICS2, FAM177B, RBKS, SERPINB4, STK26, SLAMF6, GPR84, SCML4

Column: pcbi.1010761.s009.xlsx-Fib_GEMs-V6143
Genes (15): CD40LG, TLR8, KLK6, PCDH1, WDFY4, LILRA6, ZNF585A, FAM177B, PPP1R16B, GIMAP8, ZBTB37, GAB3, CIMIP2B, GIMAP7, PABPC1L

Column: pcbi.1010761.s009.xlsx-Fib_GEMs-V6144
Genes (15): ZNF683, RASGRP1, RNASE6, CXCL17, LAX1, CLEC4E, IL22, C12orf60, CEACAM6, C5AR1, PDCD1, GDPGP1, NELL2, KLRC1, P2RY8

Column: pcbi.1010761.s009.xlsx-Fib_GEMs-V6145
Genes (15): SLC6A14, SGSM1, MMEL1, FRS3, NXPH4, E2F5, HAVCR2, PDGFB, SMIM22, DBF4B, SPI1, HAMP, SCEL, NCF1, C1QB

Column: pcbi.1010761.s009.xlsx-Fib_GEMs-V6146
Genes (15): ENHO, FGFBP1, VPREB3, PRKCQ, BLNK, HHAT, INSL3, FUT7, ITGA9, CABP4, PMCH, ZBP1, PTCRA, ALDH3A1, H2BC15

Column: pcbi.1010761.s009.xlsx-Fib_GEMs-V6147
Genes (13): SLAMF9, PPP2R2B, ITGAX, CRTAM, PADI2, CCL18, ABCA7, ZNF624, PYHIN1, MS4A1, LILRA2, C1QB, MEFV

Column: pcbi.1010761.s009.xlsx-Fib_GEMs-V6148
Genes (10): FAM24B, KIR3DL1, TNNC2, TOGARAM2, KLRC4, ANKRD22, RNASE7, CD1D, FAXDC2, LY9

Column: pcbi.1010761.s009.xlsx-Fib_GEMs-V6149
Genes (14): LGR6, EHF, FCGR1A, B3GAT1, NLRC4, XCL2, ZNF726, PTCRA, IL17A, SERPINB13, SH2D1B, RGS18, TMEM229B, ARHGAP25

Column: pcbi.1010761.s009.xlsx-Fib_GEMs-V6150
Genes (18): TMIGD2, TLR8, SIT1, DTHD1, APOA1, TLR6, PLK1, MEFV, TMPRSS11A, PLAC8, HAMP, LRRC26, UTS2, MBOAT1, SOWAHD, TGFBR3L, NHLRC4, PTCRA

Column: pcbi.1010761.s009.xlsx-Fib_GEMs-V6151
Genes (13): FCRL6, CXCR5, DGAT2, FXYD7, PTCRA, ZNF683, VSIG1, MSR1, FAM25A, TXNDC16, ANO9, CD300E, NR5A2

Column: pcbi.1010761.s009.xlsx-Fib_GEMs-V6152
Genes (10): TAL1, CEACAM5, OLR1, KLRC2, ICOS, SIGLEC10, CLEC4E, SPRR2B, C5AR2, DRC12

Column: pcbi.1010761.s009.xlsx-Fib_GEMs-V6153
Genes (13): CD247, RPS29, KLHL6, CD1E, CEACAM21, C1QC, LRFN1, ACSL6, LIPT2, RTN1, BCLAF3, SHD, PLA2G2A

Column: pcbi.1010761.s009.xlsx-Fib_GEMs-V6154
Genes (12): MUC4, MYB, CD8B, LTF, PLD4, PTPRO, TAL1, TMPRSS11D, XCL2, UPK1B, CXCR2, CCR6

Column: pcbi.1010761.s009.xlsx-Fib_GEMs-V6155
Genes (12): MYH11, C5AR1, NLRC4, P2RX1, JAML, TMEM86B, CD79A, EDN2, SHD, GPR132, TAGAP, PTGIS

Column: pcbi.1010761.s009.xlsx-Fib_GEMs-V6156
Genes (10): SPI1, CCR4, SDR42E2, ATG9B, GTSF1, VSIG4, CLIC5, FXYD7, DPEP2, MUC4

Column: pcbi.1010761.s009.xlsx-Fib_GEMs-V6157
Genes (13): MYO7A, ERP27, PPP1R14A, PCOLCE2, PLA2G7, CCDC30, POU2AF1, CNR2, IL17RB, VIPR2, CD96, SP140, GOLGA8Q

Column: pcbi.1010761.s009.xlsx-Fib_GEMs-V6158
Genes (15): MPZL3, CLCA4, SLC27A2, KMO, ACP3, DPF3, FCGBP, FASLG, LGALS9B, LYPD2, FGD2, MAL, KRT78, DENND1C, AGER

Column: pcbi.1010761.s009.xlsx-Fib_GEMs-V6159
Genes (16): SCGB1A1, KLRK1, S100Z, TMPRSS2, ABCA7, ANKRD55, LAT2, EHF, TTC16, IFNG, TSPAN32, SCIMP, HIGD1B, IL17A, APOBEC3H, CD28

Column: pcbi.1010761.s009.xlsx-Fib_GEMs-V6160
Genes (16): PPIAL4G, AMTN, TM6SF1, OSM, CD247, LRRC25, DFFB, ZNF554, MCF2L2, PTGIS, DNASE1L3, MBOAT1, KCNK12, FCRL1, LILRA6, SOX17

Column: pcbi.1010761.s009.xlsx-Fib_GEMs-V6161
Genes (11): FCRL3, SMPD3, PCOLCE2, CEACAM4, ADM5, TNNI2, SERPINB7, KRT78, RAD51B, TNFRSF13C, DEFB4A

Column: pcbi.1010761.s009.xlsx-Fib_GEMs-V6162
Genes (13): CD6, CCDC191, TTC16, ABCD2, EOMES, TMEM156, PADI2, KIR3DL1, TNNI2, SLC27A2, H1-3, PPIAL4G, CHN2

Column: pcbi.1010761.s009.xlsx-Fib_GEMs-V6163
Genes (17): NLRP2, SGSM1, SCML4, SLC1A7, NLRC3, CLEC4G, CPA3, PACSIN1, WIPF3, GIMAP5, IVL, LILRA5, WBP1, ZNF862, OLR1, LY86, RADX

Column: pcbi.1010761.s009.xlsx-Fib_GEMs-V6164
Genes (13): CDH6, SIRPB2, LILRA1, VIPR1, TMPRSS2, BTLA, NLRC4, PRH1, ADAP2, CXCR5, CCL22, RASGRP4, POU2AF1

Column: pcbi.1010761.s009.xlsx-Fib_GEMs-V6165
Genes (14): EBI3, GPAT3, ARMH1, FOLR2, FCRL6, ABCA4, ICOS, PRF1, SHISAL2A, TBX21, EHF, DLEU7, RELN, ASB2

Column: pcbi.1010761.s009.xlsx-Fib_GEMs-V6166
Genes (15): PCOLCE2, STK26, MPEG1, DENND2D, MEFV, GPR18, CD33, ZFYVE28, OVOL1, SIGLEC10, ARRDC5, RNASE7, GPA33, TPRG1, SLX4

Column: pcbi.1010761.s009.xlsx-Fib_GEMs-V6167
Genes (16): WDR7, GGT1, PCDH9, PTCRA, CTLA4, ZBTB32, SAMD3, SH2D1B, SIGLEC1, SLC27A2, TMPRSS6, L1TD1, TTC22, SLC14A1, CD86, SPIN4

Column: pcbi.1010761.s009.xlsx-Fib_GEMs-V6168
Genes (13): ABCD2, KLRC2, MEFV, OLIG1, FOXP3, VSIG4, CLEC4E, TAL1, LTA, SOX17, TXK, TMPRSS2, FGD2

Column: pcbi.1010761.s009.xlsx-Fib_GEMs-V6169
Genes (13): C11orf21, P2RY8, TXK, CCL28, CTC1, CHST13, RNASE2, FOXP3, NLRC4, MCEMP1, SLA2, PDCD1, KIR3DL2

Column: pcbi.1010761.s009.xlsx-Fib_GEMs-V6170
Genes (10): BLNK, LRRC27, RASGRP4, MZB1, CXCR5, CTSG, ZNF525, SIRPB2, ABCB1, RNF39

Column: pcbi.1010761.s009.xlsx-Fib_GEMs-V6171
Genes (15): FXYD7, REM2, TIMD4, CD209, ZNF582, KLRC1, ANKRD22, MS4A4A, TMSB15B, MBOAT1, ASGR2, MS4A7, GDPGP1, SHD, DENND2D

Column: pcbi.1010761.s009.xlsx-Fib_GEMs-V6172
Genes (12): ADTRP, KLK5, JSRP1, SOX17, PLEKHB1, AOAH, LMTK1, TLR8, LRFN1, NCR3, SCGB1A1, CD19

Column: pcbi.1010761.s009.xlsx-Fib_GEMs-V6173
Genes (13): TMPRSS11D, P2RY14, FPR3, S100B, PACSIN1, ADGRF1, GPR18, RGL4, MEFV, DIPK2B, CCR6, P2RX5, L1TD1

Column: pcbi.1010761.s009.xlsx-Fib_GEMs-V6174
Genes (13): TKTL1, SCGB1A1, BLM, CCR5, FASLG, DHRS9, GPR132, NPPC, SIT1, TMC5, ATP1A3, MAGEE1, ENHO

Column: pcbi.1010761.s009.xlsx-Fib_GEMs-V6175
Genes (13): CHST13, S100Z, SPOCK2, PDCD1, UCN, LTA, SLC25A35, IL2RA, MYO15B, PRG4, NLRC3, ZNF441, CD5

Column: pcbi.1010761.s009.xlsx-Fib_GEMs-V6176
Genes (10): KIR2DL3, BCL2L14, TCAF2, ZCCHC18, SDR16C5, TIMD4, AOAH, APOBEC3H, NUDT17, CD1D

Column: pcbi.1010761.s009.xlsx-Fib_GEMs-V6177
Genes (11): CR2, FBP1, PACSIN1, LILRA6, TSPOAP1, LPAR2, TPRG1, RGS13, POU2AF1, CYP3A5, DPEP2

Column: pcbi.1010761.s009.xlsx-Fib_GEMs-V6178
Genes (12): MYB, TBX21, CHST13, ASB2, PCSK1N, CD8A, PAX5, PADI2, FCRL3, ABCD2, CLEC4E, KIR3DL1

Column: pcbi.1010761.s009.xlsx-Fib_GEMs-V6179
Genes (14): VSIG4, PRSS27, FGF4, GPR160, SYNPO2, NCCRP1, TNNC1, NMUR1, FCRL3, ABCA4, PAX5, MCEMP1, FPR3, NLRC4
